Paper: PMC10770328
Source: Rummagene, which extracts columns of genes from supplementary tables. Genes are given as human symbols even where the study used another organism, and not in the table's order.

Column: 42003_2023_5753_MOESM4_ESM.xlsx-Supplementary_Data_7-Unnamed_13
Caption: cohort, the UK Biobank (UKB) cohort, and the 23andMe, Inc. research cohort (Supplementary Data **1**)  Supplementary Data 1-13
Genes (13): KRT78 FLACC1 BPIFB6 INPP5E TRPS1 HLA-DQA1 LPP SLC45A2 MC1R EPB41L1 OCA2 TYR BACH2

Column: 42003_2023_5753_MOESM4_ESM.xlsx-Supplementary_Data_13-Unnamed_1
Caption: cohort, the UK Biobank (UKB) cohort, and the 23andMe, Inc. research cohort (Supplementary Data **1**)  Supplementary Data 1-13
Genes (14): GLRA1 HLA-DRB5 VDR TP53 CTSS ICOS GABBR1 FGF1 AHR CCND1 CTLA4 IL2RA PIK3R1 TLR3
